Gene lists read by software from the paper's tables and supplementary files (Rummagene). Names were converted to human gene symbols, whatever the organism studied; row order is not kept.

Genes (10): CD38, EGFR, VEGFA, CCR4, KDR, ERBB2, CTLA4, CD274, SLAMF7, CD52
Column: antibodies-09-00017.nxml--Target_Antigen
Caption: involved in downmodulating anti-cancer immunity mediated by T cells, NK and myeloid cells [40,151]. **Table 6**  Combinations of MAbs/BsAbs being tested in Phase I and II clinical trialsPD-1 or PD-L1TIM3LAG3NKG2ACD73PVRIGCD47CD137OX40CD27GITREGFRHER2CD20CD22CCR4FGFR3CD19 × CD3 ± CTLA4CD20 × CD3gPA × CD3VEGF × ANG2C5aRTGF-β RIIRANKL ± CTLA4CTLA4TLR4 ot TLR9CD20 ± PD-L1HER2 (Mab or ADC)OX40+PD-L1PD-1 + CTLA4 ± CD38PD-1 + CD137

Genes (17): KLRC1, BTLA, CD28, VSIR, CD27, PDCD1LG2, CD47, TNFRSF4, CTLA4, HAVCR2, CD86, KLRK1, LAG3, TNFRSF18, ICOS, HMGB1, TIGIT
Column: antibodies-09-00017.nxml--Immune_Checkpoint_Receptor

Genes (19): BTLA, PDCD1, CTLA4, HAVCR2, TNFRSF18, CD47, CD28, TNFRSF4, LAG3, NECTIN2, KLRK1, ENTPD1, ICOS, NT5E, TNFRSF9, CD27, CD86, PDCD1LG2, KLRD1
Column: antibodies-09-00017.nxml--CD_Number

Genes (8): TNFSF18, TNFRSF14, HLA-E, CD80, ICOSLG, CD70, PVR, CD274
Column: antibodies-09-00017.nxml--Ligand

Genes (8): PVR, CD80, TNFRSF14, CD70, TNFSF4, ICOSLG, CD274, TNFSF9
Column: antibodies-09-00017.nxml--CD_Number_1

Genes (16): CTLA4, ERBB2, TNFRSF18, CD22, KLRC1, HAVCR2, TNFRSF4, EGFR, CD27, TNFRSF9, CD47, LAG3, PVRIG, NT5E, FGFR3, CCR4
Column: antibodies-09-00017.nxml--First_Specificity

Paper: PMC7345008
